Source: Rummagene, which extracts columns of genes from supplementary tables. Genes are given as human symbols even where the study used another organism, and not in the table's order.

Genes (586): A4GNT, ABL1, ABL2, ABR, ACADVL, ACP2, ACTG1, ACTL6A, ACTN2, ADAM15, ADGRA2, ADIPOR1, ADIPOR2, ADM, ADORA2A, ADRA2A, ADRB2, ADTRP, AGFG1, AGO4, AGT, AICDA, AIM2, AKR1B1, AKT1, ALDH3A2, ALOX5, AMIGO1, AMIGO3, ANGPT2, ANXA11, ANXA6, AP1AR, APBA1, APLN, APOBEC1, APOBR, APOE, AR, ARB2A, ARF1, ARF3, ARHGAP22, ARHGEF5, ARHGEF6, ARL13B, ARL2BP, ARRB1, ARRB2, ASB1, ASB2, ASIC2, ASIP, ATAD2, ATF7IP, ATG9A, ATP2A2, ATXN1, BAD, BAP1, BAX, BCAR1, BCL2L1, BEND3, BLOC1S6, BMAL1, BMPR2, BNIP3, BRCC3, BRK1, BRSK1, BSG, BUB1, C4B, C5AR2, C6orf89, CACUL1, CALCA, CAPN3, CARD9, CASP2, CBFB, CBLB, CBLIF, CCDC63, CCDC8, CCL18, CCNB1, CCNB1IP1, CD209, CD28, CD36, CD38, CD4, CD44, CD63, CD80, CDK5RAP2, CEACAM1, CECR2, CENPO, CENPV, CEP152, CEP192, CERS2, CHAC1, CHMP3, CHRDL1, CHST11, CHTOP, CMTM8, CNOT12, CNOT6L, COBL, COL1A1, CPS1, CPSF4L, CRKL, CRY1, CSNK2A1, CSPG4, CTLA4, CTSB, CTSH, CTTN, CUX2, CX3CR1, CXADR, CXCL11, CXCL12, CYP27B1, CYP2D6, DAB2, DAGLB, DAPK3, DCDC1, DELE1, DGKH, DHCR24, DHFR, DHX58, DIAPH1, DLG2, DLX5, DMRT1, DRD2, DSP, DTL, DUSP22, E2F2, EDEM3, EDN1, EFCAB7, EFNB1, EGF, EGR1, EIF2AK1, EIF2AK3, EIF2AK4, EIF2B3, EIF4EBP2, ELAVL1, EMX1, ENDOG, ENOPH1, ENTPD5, EOMES, EPB41L5, EPHA4, EPO, ERCC5, ERN1, ERP44, ESRRB, EXOSC1, F11, FABP4, FBH1, FBXL7, FBXW5, FCGR3A, FCN3, FFAR2, FGB, FGF23, FGF4, FGF9, FGFR2, FIG4, FKBP1A, FLCN, FLT1, FMR1, FNBP1L, FOLR2, FOXB1, FOXK1, FOXO1, FOXO3, FOXP3, FSTL4, FXYD3, GAA, GADD45A, GAPDH, GAS6, GCG, GDF9, GFAP, GFRA3, GK2, GLB1, GLG1, GLP1R, GLS, GLUL, GNAQ, GPER1, GPR155, GPR6, GPSM3, GPX1, GPX4, GRK2, GRM5, GSK3B, GSTM3, GTF2F1, GZMB, H4C14, HBG1, HCLS1, HDGF, HES1, HKDC1, HLA-DPB1, HNF4A, HNRNPD, HOXA7, HOXD1, HOXD9, HP, HRAS, HSP90AA1, HSPA1A, HSPA1B, HSPA8, HTT, ICAM1, ID2, IFNK, IFNL3, IFT20, IL17RA, IL2, IL20, IL34, IL36G, IL4, IL7, IMPA1, IMPACT, IMPDH2, INHA, INPP1, INS, IPO5, IRAK4, IRF6, ISL1, ITGA5, ITGAM, ITGB2, ITPKB, ITPR1, JUN, KARS1, KCND1, KCNJ2, KCNK2, KCNK3, KCNQ1, KCNV1, KDM3B, KLB, KLHL22, KRT31, KRT75, KRT83, LARP4B, LAT, LCN1, LDHA, LDOC1, LPL, LRIG2, LRP1, LRP2, LRRC4B, MAP2K1, MAP3K13, MAP4K2, MAP4K4, MAPK12, MAPK8IP2, MAPK8IP3, MAPT, MARVELD3, MASTL, MCL1, MCM9, METTL21C, MFAP1, MGAT5B, MIB1, MIER1, MKKS, MMP14, MMP9, MOB1B, MOGAT3, MPL, MRPS24, MSGN1, MSR1, MSTN, MT-ATP8, MT-ND1, MT3, MTBP, MTDH, MTMR3, MTRR, MUTYH, MYCN, MYH2, MYO9B, NALCN, NCBP1, NCKAP5, NDP, NDRG4, NEDD4, NEIL2, NEUROG1, NFAM1, NFATC4, NFE2L2, NFKB1, NGEF, NKX3-1, NOM1, NR1H4, NSD2, NUP37, NUP62, NUP88, OPN1LW, OR13C9, OR14A16, OR14K1, OR5A1, ORAI1, OTUD7A, OVOL2, PAFAH1B1, PARD3, PAX3, PAX8, PCBD2, PCDH8, PCK2, PDE7A, PDK2, PEBP1, PEX26, PFN2, PFN4, PIGM, PIGS, PIK3R1, PIK3R3, PLA2G1B, PLA2G2E, PLA2G6, PLAA, PLN, PLS1, PM20D1, PML, POLD2, POM121, POU4F1, PPARA, PPARD, PPIL3, PPM1F, PPP1R13B, PPP1R1B, PPP1R9A, PPP2CA, PPP2R1B, PRB3, PRDM14, PRKACA, PRKCB, PRKCD, PRKG1, PRKN, PRKRA, PROX1, PRPF19, PSEN1, PSMA5, PSMB6, PSMC6, PSMD3, PSMD5, PSMD6, PSMD7, PSME2, PSRC1, PTEN, PTGFR, PTK2, PTPN11, PTPN23, PTPN6, PTPRC, PTPRM, PTPRR, PYDC1, QKI, QSOX1, RAB11B, RAB35, RAC2, RANBP3L, RASL11B, RBM38, RBM8A, RBPJ, REC8, REEP2, RELB, RET, RGR, RHOH, RIF1, RNF167, RNF180, RNF187, RNF19A, ROPN1L, RPN1, RPS10, RPS3, RRAGD, RRM2, S100A1, SASS6, SCARA3, SCFD1, SCRIB, SDCBP, SDR16C5, SERPINA12, SERPINE2, SERTAD3, SFRP2, SH3GLB1, SH3PXD2B, SHH, SHQ1, SIAH2, SIN3A, SIRT1, SIRT2, SKAP1, SLBP, SLC11A1, SLC1A2, SLC20A2, SLC25A1, SLC25A18, SLC25A41, SLC2A1, SLC34A3, SLC40A1, SLC5A7, SLC6A4, SLC9A1, SLF1, SLFN14, SMAD4, SMO, SMPD3, SNRPD1, SNX19, SOX11, SPART, SPHK1, SPN, SREBF2, SRF, SRR, SSTR1, STK26, STX17, STX4, STXBP3, SUFU, SUMO1, SUN1, SYT4, TAF1C, TAL1, TAX1BP3, TCF7L2, TDRD7, TENM3, TERF2, TESK1, TFAP2B, TGFA, TGFB2, TGFBR1, TGFBR2, TIFAB, TLR8, TMBIM6, TMEM109, TMEM150A, TMEM176B, TMSB4X, TP53BP1, TRAK1, TRAPPC5, TREM2, TREML4, TRIM29, TRIP4, TRMT6, TRPM4, TTL, TTLL1, TWIST1, UCHL3, UCP3, UNC13A, UNC5B, USP13, USP25, USP4, USP47, USP9X, VAMP2, VASH1, VDAC2, VEGFA, VPS4A, VWC2L, WBP2NL, WDR7, WDTC1, WFS1, WNK1, WNT2B, WNT3, WNT5A, WNT6, WNT9B, WT1, XBP1, XKR6, XRCC5, XRN1, YES1, YTHDC2, ZBTB1, ZBTB16, ZBTB20, ZC3H12A, ZC3H15, ZNF296, ZNF675
Column: bt-30-1-98-supple2.xlsx-GO_BP-Unnamed_223

Genes (584): ABCC8, ABHD17B, ACSL1, ACTB, ACVR2A, ACVR2B, ADAMTS9, ADGRE2, ADRB1, AGER, AGK, AGO2, AJAP1, ALDH3A2, ALDH5A1, AMACR, ANAPC11, ANGPT4, ANK3, ANKIB1, ANO6, ANPEP, ANXA1, ANXA2, APBA2, APOD, AR, ARF6, ARHGEF10, ARRB1, ARRB2, ASPH, ATP2A3, ATP2C1, ATP6V0B, ATP7A, ATRX, ATXN10, AVP, AXL, B2M, B9D1, BAG6, BAIAP2L1, BAK1, BARD1, BCL11A, BGN, BMP8A, BRSK2, BUB1B, C5, C5AR2, CACNB3, CADM1, CALM1, CAPG, CASP1, CASP3, CASP8, CCDC39, CCDC88A, CCL19, CCL2, CCNA2, CCT3, CCT5, CD300LF, CD34, CD36, CD40, CD55, CD86, CD8A, CDC14B, CDC50A, CDC73, CENPX, CGB7, CHCHD10, CHMP2B, CHP2, CHSY1, CLASP2, CLDN5, CLIC4, CMTR2, CNOT1, CNOT11, CNOT12, CNTN2, CNTN4, COL1A2, COX7C, CPSF2, CRB2, CRIPT, CSF1, CSNK2A1, CTDP1, CTDSP1, CTH, CTNNA1, CTSB, CTSD, CTSV, CTTN, CUL1, CXADR, CXCR3, CYFIP1, CYFIP2, CYLD, CYP3A4, DAB2IP, DAGLA, DAZL, DCHS1, DCLRE1C, DCTN1, DDAH2, DDOST, DDX31, DDX39B, DDX3X, DEDD2, DERL1, DEUP1, DGKQ, DGKZ, DHFR, DISP3, DLG3, DLX1, DNAAF11, DNAH5, DNAJC28, DOCK5, DPY19L3, DSCC1, DTNBP1, DYSF, E2F3, EEF2, EFNA1, EFNB2, EGLN1, EGR3, EIF2AK3, EIF2B2, EIF4E2, EIF4G1, EMX1, ENG, ENTPD8, EPHA5, EPHA6, EPN2, EPS8, ERCC3, ERCC6, ESR1, ETFA, EXOC7, EXOSC3, EXOSC5, EXPH5, EZH2, F12, FAF2, FAR1, FBN1, FBXL13, FBXW7, FCHSD2, FCN1, FCSK, FGF10, FGF2, FGF5, FHL2, FLT1, FLT3, FMR1, FOLR2, FOXO3, FRK, FYN, FZD1, FZD5, GALR2, GAPVD1, GCNT2, GDF7, GFI1, GFRA1, GGH, GGPS1, GHRL, GIGYF2, GJA4, GJA5, GLI2, GLIS2, GLUD1, GM2A, GNA15, GNAT3, GNB1, GNL3L, GPC3, GPLD1, GPR183, GPR68, GPSM1, GPX4, GRHL1, GRIN2B, GRK3, GRN, GSK3A, GSTM2, GTF2F2, H2AC1, H2AC8, H2BC13, HBG2, HCRT, HECW2, HERPUD1, HEXIM2, HFE, HHEX, HLA-DMB, HLA-DQA1, HLX, HNRNPL, HNRNPU, HOXD10, HOXD3, HRAS, HRG, HSF1, HSP90AA1, HSP90AB1, HSPA1B, HSPA8, HSPB1, HTRA1, HTRA2, HTT, HYAL2, IFNL1, IGFBP1, IGFBP5, IL1R2, IL20, IL31RA, IL34, IL6R, IL7R, ILK, IMPA2, INHBA, INO80E, INPP4A, INPP5K, INS, INSIG2, INTS10, IRF2BP1, IRF8, ISL1, ITGA9, ITGAV, ITPR1, ITPR2, ITPR3, IVD, JADE1, JAGN1, JAK3, JUNB, KARS1, KAT2A, KBTBD8, KCND2, KCNH5, KCNJ3, KCNK3, KCNMA1, KCNQ3, KLF4, KLHL10, KLK14, KLRK1, KRT32, KRT84, LDLR, LIMD1, LIME1, LOX, LPIN1, LRP1, LRP4, LRP6, LRTOMT, LTN1, LUM, LYZ, MAEL, MAPK14, MAPKAPK2, MARVELD3, MC1R, MCIDAS, MCPH1, MEAK7, MEFV, MEIOB, MGAT4D, MIA3, MID1IP1, MINAR1, MMP14, MMS22L, MMUT, MOS, MRPS15, MSH2, MT-CO1, MT-CO2, MT-ND2, MTDH, MTMR2, MTOR, MYH9, MYLIP, MYO9B, MYOD1, MYOZ2, NANOS3, NBN, NDN, NDUFA13, NECTIN3, NEDD4, NEDD4L, NEDD9, NEK7, NF1, NFATC1, NFE2L1, NFKBIA, NGF, NKAP, NKX6-1, NPEPPS, NQO1, NR2F6, NRARP, NRG4, NTN1, NUP155, NUP35, NUP98, OASL, ODAD2, OR13D1, OR2W3, OR4D6, OSGIN1, OTX1, PAFAH1B1, PAGR1, PANX1, PAQR8, PAX2, PAX5, PCDH15, PCNA, PDE8A, PDGFD, PDIA4, PDK3, PER2, PEX14, PFN4, PGAP3, PHF23, PIK3C2A, PIK3CA, PIK3R1, PIN1, PLD6, PLK3, PLN, PLS3, PLXND1, POLE, PPARA, PPARD, PPARG, PPP2CB, PRG2, PRKCD, PRKCE, PRKG1, PRLR, PRNP, PRSS56, PRXL2C, PSEN1, PSMA6, PSMB7, PSMC1, PSMD1, PSMD4, PSMD7, PSMD8, PSPH, PTK2, PTPN2, PTPRC, PTPRJ, PTPRR, PTX3, PYHIN1, RAB15, RAB37, RAC1, RAD21, RAF1, RAN, RAP1A, RAP1GAP2, RAPGEF1, RASAL3, RB1CC1, RBBP6, RCAN1, RCC2, RCHY1, RCVRN, REG3A, RGL2, RHO, RHOA, RMND5A, RNF215, ROBO2, RORA, RPIA, RPN2, RPS11, RPS27A, RPS6KA3, RRP15, RTP5, RTRAF, RUNX2, RUVBL1, SAR1B, SCARA5, SCN1B, SCRIB, SEC24D, SELENOT, SEMA3E, SEMA3F, SEMA6A, SENP1, SERPINF2, SETD5, SETMAR, SF1, SFRP1, SFRP4, SH3D19, SHISA6, SIK1, SIRT1, SLC1A3, SLC1A4, SLC25A2, SLC25A42, SLC29A1, SLC2A2, SLC2A4, SLPI, SLX4, SMAD7, SMCR8, SMG7, SMOC2, SMPD3, SMYD1, SMYD3, SNCA, SNRPD2, SNTA1, SOCS1, SOS1, SOX4, SOX6, SPINK14, SPINT1, SPOCK1, SRGAP2, SRGAP2C, SSTR2, STAP1, STAR, STRC, STX5, SUPT6H, SURF1, SWAP70, SYT5, TAC4, TAF1B, TAFA4, TBXT, TEK, TENT4B, TET1, TFAP4, TGFB1, TGFB3, TGFBR2, TGFBR3, TGM5, THRAP3, TIGD5, TIMELESS, TIPARP, TLR7, TMEM108, TMSB15B, TMSB4X, TNF, TNFRSF13B, TNFRSF21, TNFSF4, TP53INP2, TRAPPC12, TRPM4, TSC22D3, TSNARE1, TSPO, TSSK1B, UBASH3B, UBR5, UCN, UFD1, UFL1, UQCRQ, USP17L2, USP44, USP9Y, VASP, VAX2, VDAC3, VHL, VPS25, VPS35, VPS37A, WDR19, WDTC1, WIPI1, WNT1, WNT11, WNT5A, WNT7A, WNT9A, WRN, WT1, WWOX, XBP1, XCL1, YBX3, YTHDF2, ZNF281, ZNF580
Column: bt-30-1-98-supple2.xlsx-GO_BP-Unnamed_224

Genes (572): AARS2, ABCD2, ABR, ACACB, ACAT1, ACSBG1, ADAM19, ADCY4, ADNP2, ADRA2B, ADRA2C, AEN, AGT, AIRE, AJUBA, AKAP6, AKT1S1, AKT2, ALDH5A1, ALOX12B, AMPD3, ANAPC2, ANGPT1, ANKLE1, ANKRD6, ANO6, ANXA8L1, APOA1, APOE, ARHGEF7, ARID4B, ARRB2, ASRGL1, ATM, ATP1A2, ATP2A2, ATP2C1, ATP6V1G2, ATRX, AVP, BAD, BAG4, BAG6, BAX, BCAT1, BCL11B, BCL2, BECN1, BEST1, BGN, BHMT, BID, BMP15, BMP4, BMP7, BRCA1, BRINP3, BRSK1, BST2, C14orf39, C2CD3, C9orf72, CALM1, CAPZA1, CARD10, CASP8, CASP8AP2, CASR, CASS4, CAV1, CCL20, CCL5, CCN1, CD2AP, CD44, CD74, CD83, CDC14A, CDK5RAP1, CELF4, CENPU, CHAC1, CHMP4A, CLDN1, CLEC16A, CLEC5A, CLSPN, CNTD1, COMMD1, COMMD9, COX8A, CR1, CROT, CSF1R, CSNK2A2, CSNK2B, CTNNB1, CTNS, CTSG, CTTN, CUL3, CX3CL1, CX3CR1, CYBA, CYP1B1, CYP3A5, CYP7B1, DACH1, DAG1, DBI, DCTPP1, DCX, DDX39B, DDX3X, DENND5A, DHX9, DLG1, DLG2, DLG4, DLG5, DLX5, DMTN, DNAAF4, DNAH6, DNM2, DOK6, DTX3L, DUOX2, DYNLL2, E2F4, E2F8, EDEM2, EEF1A1, EFNB3, EGF, EGFL7, EGFR, EIF2B5, EIF4E, ELANE, EMC2, EN1, EPB41, EPHA7, EPX, ERCC1, EREG, ERRFI1, ETFB, ETS1, EVL, F2, FBXL17, FBXO39, FCN2, FFAR2, FGF12, FGF6, FGFR1, FGFR2, FHL2, FLNA, FLT3, FLT3LG, FOLR3, FOXC1, FOXF1, FOXO1, FOXS1, FREM3, FSHB, FTH1, FYCO1, FYRD1, FZD3, FZD4, G3BP2, GAPDH, GATA3, GFRA2, GGT1, GHRL, GLI3, GLUD2, GNAI2, GNRHR, GNS, GOLPH3L, GOT1, GPAM, GPR4, GPX1, GRK1, GRM6, GRN, GSK3A, GSTP1, GTF2H1, H2BC15, HAUS2, HBA1, HCRTR1, HDAC9, HES1, HES4, HGF, HIC1, HLA-DOA, HLA-DQA2, HMGN3, HNRNPM, HOXB4, HOXB8, HOXD4, HRG, HS1BP3, HSF2, HSP90AA1, HSP90AB1, HSPA9, HSPB1, HSPG2, HYAL2, IBTK, ICE1, ID1, IFIT5, IGF1, IL10, IL12B, IL36RN, IMMP2L, INHA, INHBB, INPP1, INPP5A, INSR, ISLR2, ITGA2, ITGA3, ITGAL, ITPR1, ITPR2, ITPR3, JAKMIP1, JAM3, JMY, JUN, KANSL1, KARS1, KCND3, KCNIP3, KCNJ4, KCNK17, KCNMB1, KCNQ1, KCNV1, KCTD13, KCTD6, KDM1B, KDR, KIF11, KIF1A, KIF1B, KIF25, KIF4A, KIF5B, KLB, KRT33A, KRT85, LAMTOR1, LEF1, LEP, LGALS7B, LILRA5, LMOD3, LOC102724971, LOXL2, LRP1, LRP12, LRP2, LRP5, LRP8, LRRC7, LTA, LTBP1, LY86, LYN, MAGI3, MAK, MAP2K5, MAPK7, MAPKBP1, MBL2, MC2R, MED1, MEPE, METTL21C, METTL2B, MFHAS1, MLXIPL, MPO, MRGBP, MRI1, MRM3, MRPS11, MT-CO2, MT-ND3, MT3, MTHFD1, MYB, MYO16, MYO1C, MYOC, MYOCD, MYOM2, MZB1, NADK, NAXE, NBN, NCKAP1L, NCOA1, NCSTN, NDUFS3, NEDD4L, NF1, NFASC, NFATC4, NKX2-1, NKX3-1, NLRX1, NME1, NNAT, NOC2L, NOCT, NOD2, NOS1, NPAP1, NPTN, NR2F2, NR4A3, NRARP, NRROS, NTF3, NTN1, NUMA1, NUMB, NUP93, OFD1, OPHN1, OR10H3, OR1Q1, OR2T8, OR2V2, OR4D11, OR4F3, ORMDL2, OTX2, PAX5, PAX6, PAX7, PCNT, PCYT1B, PDCD4, PDE9A, PDK4, PENK, PF4, PHB1, PHF19, PIAS1, PIGL, PIK3CA, PIK3R1, PIK3R6, PIM1, PINX1, PKD2L2, PKP2, PLA2G4C, PLA2G6, PLSCR3, PLXND1, PMEPA1, PML, PODXL, POLB, POLE2, POU4F3, PPARD, PPP1R13B, PPP3CA, PPP3CC, PRKAA1, PRKACA, PRKAR1A, PRKCD, PRKCE, PRKCI, PRKCZ, PROX1, PRTN3, PRXL2A, PSEN1, PSMA7, PSMA8, PSMC2, PSMD2, PSMD5, PSMD8, PSMD9, PSME4, PTBP3, PTGS2, PTK2B, PTPN1, PTPN6, PTPRJ, PTPRK, RAB8A, RAC1, RAD9A, RALB, RALGPS1, RAP1B, RB1, RBBP8, RBM11, RET, RFTN1, RGCC, RHOBTB1, RHOG, RIMS2, RNF169, RNF216, RNF8, ROCK1, ROCK2, RPS12, RPS27A, RRAGD, RSF1, RSPH4A, RSPO2, RXRA, S100A12, SAR1B, SCN2B, SCRIB, SEC13, SEMA4A, SEMA6A, SERP1, SERPIND1, SF1, SFRP2, SFRP5, SH3YL1, SIX4, SLC11A2, SLC1A4, SLC26A2, SLC26A5, SLC27A1, SLC36A3, SLC38A9, SLC39A5, SLC46A2, SLC6A1, SLF1, SLK, SMAD6, SMAD7, SMARCB1, SNRPD3, SNX25, SOCS3, SOD1, SOX11, SOX9, SP1, SPART, SPINK13, SRC, SSBP3, SSTR3, ST8SIA2, STAB2, STAT3, STK17B, STK36, STK40, STMND1, STXBP1, STXBP5L, TAF1A, TAF8, TARM1, TAX1BP3, TBC1D30, TBC1D32, TBX1, TBX6, TEAD2, TENM3, TENM4, TERF1, TFAP2D, TFB2M, TFCP2L1, TGFA, TGFB2, TGFBR3, TH, THOC6, TIAM1, TIAM2, TICAM1, TIMELESS, TIPRL, TLR8, TMEM38B, TMF1, TNF, TNFAIP3, TNFRSF13B, TNFRSF14, TNFRSF1A, TNFRSF4, TP53, TRAPPC3, TRAPPC9, TRPA1, TRPC4AP, TRPC6, TRPM6, TSSK6, TUBGCP6, TWIST1, TXNDC8, UBASH3A, UBB, UBE2J1, UBL5, UIMC1, UNC13C, USP4, VAMP2, VDAC2, VPS11, VPS4A, VPS4B, VSTM5, WFS1, WHRN, WNT4, WNT7B, WNT8A, WWC2, XRCC1, XRCC6, YOD1, ZBTB16, ZBTB7B, ZC3H12A, ZFAND2A, ZIC1, ZIC3, ZNF564, ZNF593, ZNRF2
Column: bt-30-1-98-supple2.xlsx-GO_BP-Unnamed_225

Genes (577): ABCB4, ABCC8, ABHD5, ABL1, ABL2, ACAD10, ACAT1, ACSL6, ACVRL1, ADGRF5, ADIPOQ, ADORA1, ADPRH, ADRA1B, AGER, AGTR1, AICDA, AIFM1, AKIRIN1, ALAD, AMOT, ANAPC4, ANG, ANKRD1, ANKRD17, ANXA1, AP1S3, APBA1, APC, APEH, APLNR, ARF6, ARFGAP3, ARFIP1, ARNT, ARRB2, ATP11C, ATP13A2, ATP2B1, ATP6V0A1, ATP6V0D1, ATP6V1D, ATP7A, AUH, AVPI1, AXL, B3GALNT2, B3GNT5, BAG3, BAIAP3, BAK1, BBS4, BCAT2, BCL2, BCL2L1, BIN1, BIRC2, BIRC3, BIRC5, BMAL1, BMP6, BMPR1A, BRIP1, BRK1, BSG, BSND, BTK, C1QL4, C9orf72, CACNA1D, CAMK2N1, CAMSAP2, CAPRIN1, CAPZA2, CARD11, CARD19, CASK, CASP8, CASP9, CAV3, CCDC50, CCL19, CCL21, CCNB3, CCNH, CCT6A, CD244, CD27, CD46, CD74, CDC50A, CDON, CELSR3, CHFR, CHMP2A, CHMP3, CITED1, CLASP1, CLASP2, CLCF1, CLDN18, CLEC16A, CLEC4D, CLIC4, CNR1, COQ5, COX10, CRB3, CRBN, CRCP, CREBRF, CSF2, CSPG4, CTDSPL2, CTSG, CTSH, CTSK, CUL3, CUL4A, CXADR, CYBB, CYTL1, DAB2IP, DACT2, DAPK3, DCLK3, DDX11, DEDD2, DEFB105A, DGKA, DLG3, DLX5, DMBT1, DNAAF2, DNAH8, DNAJC15, DNMT3A, DOC2B, DROSHA, DUSP22, DYNC2H1, E2F5, EEF2, EHMT1, EID2, EIF2AK3, EIF2S1, EIF4A3, EIF4EBP1, EIF4G1, ELOVL4, EML2, ENG, ENPP1, EP300, EPB42, EPHA3, EPHA8, EPM2A, ERCC2, ERF, ERN1, ETFDH, ETV5, EXO5, F2R, FA2H, FADS1, FAP, FAT4, FBXO31, FBXO33, FBXO45, FER, FGF7, FGFBP1, FGFR1, FGFR2, FGFR3, FGFR4, FKBP1A, FKBP4, FKRP, FN1, FNIP1, FOXB1, FOXF2, FOXN2, FOXO3, FTL, FTO, FXR2, FZD8, GADD45A, GATA1, GBA1, GCLC, GDF1, GDF7, GH1, GJA5, GLUL, GNAT2, GORASP1, GOT1, GPAM, GPC1, GPI, GPR12, GRAMD2A, GRB2, GRIK2, GSK3B, GSTM4, GTF2H2, GUCY1B1, GUCY2F, H1-5, H2BC14, H2BC26, HBA2, HCRT, HCRTR2, HDAC1, HERC2, HIF1A, HLA-DPA1, HLA-DQB1, HLA-G, HMX3, HOMER1, HOXA9, HOXD9, HSPD1, HYAL1, HYAL2, ICAM1, ICE1, ID2, ID3, IDO1, IGF2, IL12A, IL18, IL1A, IL2, IL33, INHBA, INPP4A, INPP5B, IPO4, IPO5, IRAK1, ISG15, ITGA2, ITGA4, ITGAM, ITPR2, ITPR3, JAK2, JAKMIP1, JUNB, KANK1, KAT2A, KAT2B, KCNE1, KCNH7, KCNIP2, KCNJ5, KCNMA1, KCNN1, KDM3A, KDM5A, KIF24, KIF25, KIF2B, KIF5B, KISS1, KIT, KLB, KLF10, KRT33B, KRT76, KRT86, LAMTOR3, LCAT, LEF1, LGMN, LRCH1, LRP1, LRP2, LRP4, LRP6, LRRC8A, LRTOMT, LRWD1, LTA, LTBP4, MAGEA3, MAP3K1, MAP3K7, MAP4K2, MAPK3, MAPK8IP2, MBD3L5, MC3R, MCM9, MCMBP, MCOLN2, MDFIC, MEGF8, MEIS1, MESP1, MET, METRN, MLKL, MPV17, MRPS9, MSN, MT-CO3, MT-ND4, MTHFR, MTMR2, MUC19, MYC, MYH9, MYLK3, MYO7A, NAPB, NAT10, NCBP1, NCK1, NDE1, NDFIP1, NECTIN2, NF1, NFATC4, NFKB1, NFKBIZ, NGF, NKX2-1, NLGN2, NMB, NME2, NOG, NOS2, NPTX1, NR1D1, NR4A3, NRG1, NRG4, NSD1, NT5C2, NTF3, NUP160, NUP62, OPHN1, OR10H2, OR13C9, OR2T3, OR4E2, OSBP2, OTP, OTUD7A, OVOL2, OXA1L, PAX6, PAX8, PAXIP1, PCDHGA12, PCSK6, PDPK1, PDS5B, PECR, PEF1, PEX5, PEX7, PF4V1, PGC, PGM5, PHF1, PHF10, PHLDA2, PIGB, PIGL, PIP4P1, PKD1, PLA2G6, PLCB1, PLCG1, PLEK, PLET1, PLG, PLK3, PLPP1, PLSCR4, PLXNB2, PNN, POC1A, POLG, POLR3K, PPARA, PPARG, PPM1D, PPP1CA, PPP1R16B, PPP3R1, PPP6R3, PRDX1, PRKACA, PRKCD, PRKCE, PRKD1, PROC, PROM2, PSMB1, PSMB8, PSMC3, PSMD10, PSMD3, PSMD7, PSMD9, PTEN, PTN, PTPN2, PTPN22, PTPN6, PTPRC, PTPRM, PTS, PXN, PYCARD, RAB7B, RAC2, RAD17, RB1CC1, RBM26, RBM8A, RELA, RETN, RETREG3, RFTN1, RGL3, RGN, RIMS2, RIPK2, RIPOR1, RIPOR2, RNF168, RNF186, RNF20, RP1, RPL13A, RPS13, RPS27L, RPTOR, RREB1, RRP1B, RTKN, RUNX1, S100A1, SAA1, SALL1, SALL3, SASH1, SAXO6, SBK2, SCIN, SCN4B, SEMA6D, SEMA7A, SERP1, SERPINB1, SERPINF1, SERPINH1, SESN2, SETD2, SFRP2, SGTA, SHPRH, SIK1, SIRPA, SIX3, SIX4, SKP2, SLC16A11, SLC1A5, SLC2A14, SLC39A12, SLC6A1, SLC6A4, SLF2, SLFN13, SLX1A, SMAD7, SNAPIN, SNRPE, SNX6, SOD1, SOX11, SOX17, SP100, SP6, SPN, SPO11, SRC, SRPK1, SSH1, SSTR4, ST6GALNAC5, STAC3, STK11, STOM, STOX1, STX17, TAOK2, TAPT1, TBCD, TBX2, TCAF2, TFEC, TGFB1, TGFBR1, TH, THADA, THY1, TLR2, TMEM38B, TNFRSF1B, TNFSF14, TNFSF4, TNR, TNS1, TONSL, TOP1, TP73, TRABD2B, TRAPPC10, TRAPPC9, TRIB2, TRIM68, TRPA1, TRPC4AP, TRPC5, TRPV4, TSPAN13, TWIST1, UBA5, UBXN2B, UCHL1, UCN, ULK2, ULK3, UQCC2, USP1, USP17L2, VAMP1, VAMP8, VEGFA, VIL1, VPS28, VPS4A, VPS4B, WDPCP, WDR1, WEE2, WNT10B, WNT16, WNT4, WNT8A, XRCC2, ZDHHC16, ZFP36L1, ZFX, ZFYVE1, ZGPAT, ZHX2
Column: bt-30-1-98-supple2.xlsx-GO_BP-Unnamed_226

Genes (582): ABCA1, ABCD1, ABL1, ACBD6, ACSBG1, ACTG2, ACVR2B, ADAM17, ADGRL3, ADIPOQ, ADIPOR2, ADNP, ADORA2A, ADRA1A, ADRA2B, ADRB2, AGER, AGO1, AIDA, AIF1, AIFM1, AKR1B1, AKT1S1, ALDOC, ALG10B, ALOX15B, ALOXE3, AMH, AMOTL1, ANXA2, AP2B1, APOA1, APOB, APOH, APOL2, APPL2, AR, ARHGEF11, ARID5B, ARL8A, ASH1L, ATAD5, ATM, ATP13A2, ATP2B2, ATP2C1, ATP6AP1, AURKB, AVPR1A, BAIAP2L1, BARHL2, BBS2, BCL9L, BCOR, BIN3, BIRC3, BIRC5, BIRC7, BLOC1S3, BRINP1, C1RL, C9orf72, CABP4, CACNA2D1, CACNG5, CAPZB, CARD11, CARD8, CARTPT, CASP10, CAV3, CBLB, CCDC22, CCDC39, CCDC91, CCL19, CCL21, CCL22, CCL28, CCL3L3, CCNA1, CCNY, CD14, CD207, CD27, CD28, CD300LF, CD34, CD36, CD74, CDC20B, CDC42, CDK19, CEACAM1, CELA1, CELSR2, CFAP410, CFP, CHMP2A, CHMP6, CILP, CLEC1B, CLIP1, CLOCK, CLSTN3, CNOT4, CNTN2, CNTN6, COG3, COX11, CPAP, CRPPA, CRTAC1, CSF3, CSNK2B, CST3, CTPS1, CTSB, CTSH, CTSK, CTSL, CX3CR1, CXCL1, CXCR3, CYBA, CYFIP1, CYLC1, CYP26B1, D2HGDH, DAAM2, DAB2IP, DAZ4, DBN1, DBNL, DDIT4, DDRGK1, DEFA1, DEFB103B, DEFB106A, DGKB, DHX38, DMRT3, DMTN, DNAJA1, DNAJA3, DNM1, DNMT3B, DOC2A, DPEP1, DPY30, DTX3L, DVL2, DYNC1LI2, DYNLL1, DYRK3, E2F6, ECI1, EEF2K, EFEMP1, EGFR, EIF3E, EIF4G1, ELP2, ENPP3, EP300, EPHA4, EPHB1, EPHX2, ERAP1, EREG, ESR1, ETS1, ETV6, F2RL1, FADD, FAM162A, FAM20C, FBN1, FBXL3, FBXW11, FEN1, FES, FEZF2, FGF8, FGFR3, FH, FHL2, FLNA, FMR1, FOS, FOXC1, FOXG1, FOXJ1, FOXM1, FREM2, FSTL4, FUCA1, FXYD7, FZD5, GAS6, GATA2, GCLM, GDF2, GEN1, GH2, GHRL, GIGYF2, GJC2, GLI1, GNB1, GOLGA4, GOT1, GPC5, GPLD1, GPR15LG, GPR171, GPR68, GPS2, GRB7, GREM1, GTF2H3, GTSE1, H3-3A, HAPLN4, HBB, HCRTR1, HDAC2, HERC1, HK2, HLA-DPB1, HLA-DQB2, HLA-E, HMGA1, HMGB1, HORMAD1, HOXA10, HOXA5, HOXD10, HPN, HSP90AA1, HSPB1, HTT, ICE1, ID3, IFNL1, IFT172, IGFBP3, IKZF3, IL12B, IL1B, IL6, ILDR1, ILK, INPP5A, INPP5D, INSM1, INSYN1, IRGM, ITGAL, ITGAV, ITGB1BP1, ITPR1, JADE1, JAK2, JUN, KALRN, KAT6B, KCNA1, KCNH2, KCNIP1, KCNJ6, KCNMB1, KCNN2, KDR, KIF20B, KIR2DL4, KIRREL3, KIT, KMT5B, KPNA6, KRT34, KRT39, KRT76, LAMP1, LCP1, LDB1, LDHC, LEMD2, LEMD3, LIN7B, LOC102724971, LRP6, LRRC32, LTA, LTB, LTK, LYN, MAFF, MAG, MAP2, MAP3K3, MAP4K4, MAPT, MAS1, MASTL, MATN4, MAVS, MC4R, MCUR1, MECOM, MED30, MEIOB, MEIS2, MICB, MISP, MLEC, MRPL36, MRPS6, MSN, MSRA, MT-CYB, MT-ND5, MTERF1, MTMR6, MTR, MUL1, MVP, MYB, MYH10, MYLIP, MYO10, NCOA5, NFATC2, NFRKB, NGF, NIN, NKX6-1, NLRC4, NLRP2B, NLRP7, NMD3, NME4, NMNAT1, NMT1, NOG, NOS2, NOS3, NOTCH1, NPL, NPTN, NPTX2, NR0B2, NR1H2, NR4A3, NRK, NSD1, NSDHL, NTRK1, OBSL1, OPA1, OPN1SW, OR10R2, OR13D1, OR4E1, OTUD6A, OXR1, P2RY12, PARP1, PATL2, PATZ1, PAX1, PCID2, PDE3B, PDGFA, PDGFC, PEAR1, PELI1, PFN1, PGAP2, PGS1, PHB1, PHF2, PHLPP1, PHPT1, PIDD1, PIGB, PIK3CG, PILRB, PIM1, PKD1L1, PKD2, PKD2L1, PLAAT2, PLEK, PLPP1, PLPP2, PLPP4, PLSCR1, PNPT1, POLR2A, POMK, PPM1F, PPP1R9B, PPP2R1A, PPP5C, PRDM12, PRDX2, PRKAA1, PRKCA, PRKCD, PRKCG, PRKCI, PRKN, PROK2, PROS1, PSMB2, PSMC4, PSMD10, PSMD4, PTCD2, PTK6, PTPN11, PTPRC, PTPRJ, PTPRN, PUM1, PYCARD, PYCR1, RAB11A, RAB12, RAB43, RAB5A, RAB8B, RAC3, RAD21, RAD54B, RAF1, RALGAPB, RANGAP1, RBPJ, RC3H1, RDX, RGCC, RGMA, RGR, RHOA, RHOC, RHOF, RIC8A, RNF169, RNF8, ROS1, RPS14, RTTN, RUNX2, RYR3, S100A8, SASH3, SCAP, SCN3B, SCN5A, SDC1, SDK1, SEMA3E, SEMA4G, SERPINC1, SERPINF2, SGTB, SH3GLB1, SHH, SHISA7, SHOX2, SHTN1, SIRT4, SIX4, SKI, SKP1, SLC16A1, SLC1A6, SLC24A2, SLC24A5, SLC25A20, SLC38A9, SLC5A9, SLC6A3, SLC7A11, SLC8A2, SLIT1, SMAD3, SMAD4, SMG6, SMYD3, SNRPF, SNU13, SOS1, SOX18, SPARC, SPATA22, SPINT1, SPIRE1, SPOPL, SPRED1, SPRN, SPTA1, SRI, SRPK2, SRSF1, SSTR5, STAB1, STAT1, STEAP2, STIM2, STING1, STK35, STPG4, STXBP4, TAL1, TBC1D20, TBL1XR1, TBX15, TCF3, TCP11, TERF2IP, TFCP2L1, TGFBR1, TIMP4, TLR8, TM7SF2, TMEM41B, TNFAIP3, TNFRSF18, TNFRSF21, TNFSF4, TNFSF9, TOMM40L, TOP2A, TP53, TP73, TPR, TRAF7, TRIM46, TRIP6, TSC1, TTC21B, TTYH1, TUBB8, TXNDC2, UBASH3B, UBE2B, UBOX5, UBQLN2, UBXN8, UCN, ULK2, USP14, USP51, VAMP7, VCP, VIL1, VMA21, VPS37C, VPS4A, VTN, WBP11, WDR59, WNT10A, WNT7A, WNT8B, WT1, XBP1, XIAP, XIRP1, XKR6, XRCC3, XRN1, ZC3H12A, ZC4H2, ZFAND2B, ZMIZ1, ZNF385A, ZNF540, ZP3
Column: bt-30-1-98-supple2.xlsx-GO_BP-Unnamed_227

Genes (581): ABCA2, ABL1, ACAT2, ACER2, ACOX2, ACP5, ACSL1, ACSS1, ACTN2, ADAMTS18, ADNP, ADRA2C, ADRB3, AGXT2, AHSP, AIF1, AJUBA, AK3, ALDH18A1, ALKBH7, ANKRD1, ANKRD33, ANLN, ANO6, ANXA5, APBB1IP, APP, AQP1, ARC, AREG, ARG1, ARHGAP1, ARHGAP35, ARHGAP40, ARHGEF17, ARSB, ASPM, ATP2B3, ATP6V1B1, ATP6V1H, ATXN3L, BAAT, BAX, BBS4, BBS7, BCAN, BEST3, BGLAP, BICD1, BIN1, BMF, BMP2, BTK, CACNA1D, CACNB2, CACNG4, CADM4, CALB1, CALM2, CALY, CAMK4, CARD11, CCDC88B, CCL23, CCL25, CCN3, CD40, CD74, CD80, CD9, CDK5RAP3, CERS2, CERS3, CHMP2A, CHMP3, CKAP5, CLCF1, CNOT1, CNTN2, COX15, CPNE5, CRADD, CREBRF, CRTAC1, CRTC1, CRTC3, CRYAB, CSDE1, CSPG4, CTF1, CTH, CTRB1, CTSL, CUL1, CXCL9, CYBA, CYBB, CYFIP1, CYLC2, CYLD, CYP1B1, CYP51A1, DCC, DCLK2, DCN, DCSTAMP, DDIT4, DEFA4, DEFB107A, DGKG, DHFR, DHRS7C, DMPK, DMTN, DNAJB14, DNASE1, DNM2, DOC2B, DOCK1, DOK1, DPP10, DRC9, DRD2, DUSP19, DVL3, DYRK2, E4F1, ECHDC2, EDN3, EFEMP1, EGR1, EHD3, EIF2AK3, EIF2AK4, EIF4A2, EIF4A3, EPB41, EPHA1, EPHA5, EPHB2, ERBIN, ERCC3, ERFE, ERRFI1, ESR2, ETV1, EVI2B, F8, FANCA, FBXL19, FBXL20, FBXO5, FBXW7, FCF1, FEM1A, FGA, FGD2, FGF18, FGF9, FGFR2, FGR, FLG, FLNA, FLRT3, FLT3, FLT4, FMR1, FOXD1, FOXF1, FOXF2, FOXL1, FRMPD4, FUCA2, FUOM, FXYD5, FXYD6, FYCO1, GAP43, GAR1, GAS6, GATA2, GATA3, GATB, GCC2, GDF7, GHR, GHSR, GLI2, GMDS, GNG3, GOT2, GPAM, GPR17, GPR21, GPR37L1, GRB10, GRK4, GRN, GSDMD, GSN, GTF2H4, H2BW2, H3-3B, HCRTR2, HEBP2, HEPACAM2, HES5, HEXB, HIPK2, HLA-DRA, HLA-E, HMGB1, HMOX1, HNRNPA1, HOXA11, HPRT1, HSP90AB1, HSPA2, HTN1, HTR2A, HTR2B, HTRA1, HTT, HYAL2, IAPP, IARS1, IDH1, IFRD1, IGFBP4, IGSF11, IHH, IKZF2, IL12RB1, IL1A, IL1RAP, INPP5B, INPPL1, INS, IQGAP1, IRS2, ISG20, IST1, ITGA8, ITGAM, ITGAX, ITPR2, ITPR3, JAKMIP1, JMJD8, JUN, JUP, KANK1, KAT2A, KAT6A, KCNA5, KCNJ2, KCNJ8, KCNN3, KCNN4, KDM2B, KIF13B, KIT, KITLG, KLF4, KLK7, KMT2E, KRAS, KRT8, KRTDAP, L3MBTL3, LAMA5, LARP1, LCN12, LCP1, LEF1, LEP, LHCGR, LMOD3, LRP5, LUM, LY6G5B, LYN, MAG, MAGEL2, MAP2K1, MAP3K4, MAP4K4, MAPK11, MAPK15, MAPK6, MARK2, MAS1, MAX, MBD3, MC5R, MCIDAS, MCM2, MCOLN3, MED14, MEF2C, MEGF8, MET, MIDN, MIF, MILR1, MLC1, MLH1, MORC1, MORC2, MRPL11, MRPS5, MSGN1, MSTN, MSX2, MT-ND1, MT-ND6, MT3, MTA1, MTERF4, MTMR6, MTMR7, MTRR, MYH9, MYO1C, MYOCD, NAA16, NAA60, NAF1, NAIP, NCF2, NCK2, NCKAP1L, NDNF, NEK2, NGFR, NIPBL, NKX2-1, NKX2-6, NLRP4, NOD2, NONO, NOS2, NOTCH1, NPAS4, NPC1L1, NPHP1, NPY2R, NR1D1, NREP, NTRK2, NUP153, NUP62, NUP85, NYAP1, OPN1MW2, OPN5, OR2T29, OR4D1, P2RY12, PANK2, PAX2, PBLD, PBX1, PCDH17, PCDHB5, PCID2, PDGFB, PDGFD, PDGFRA, PEF1, PFN2, PGC, PGR, PGS1, PICK1, PIK3R1, PIK3R6, PIN1, PKD2L2, PKHD1, PLAGL1, PLCH2, PLEKHJ1, PLK5, PLN, PLPP3, PLPPR5, PML, PNP, POLDIP2, POLR2B, POU4F2, PPP2CA, PRICKLE1, PRKAA2, PRKCE, PRKCG, PRKCH, PRKCI, PRKG1, PRMT1, PROK1, PROX2, PRXL2A, PSMB3, PSMB9, PSMC5, PSMD11, PSMD5, PSMD8, PSRC1, PTAFR, PTEN, PTK7, PTPN9, PTPRJ, PTPRN2, RAB23, RAD52, RAF1, RALB, RALGAPA2, RARG, RB1, RBFOX2, RBM15, RBM24, RBMS3, RBP1, RET, RGN, RGS17, RHO, RHOB, RICTOR, RIOK3, RIT2, RND1, RNF14, RNF144B, RNF207, RNF34, RNFT1, ROR1, RPE65, RPLP1, RPS15, RPS6KA4, RRAS, RSPH1, RSPO2, RUNX1, RXRA, S100A10, S100A9, SARM1, SASS6, SBNO2, SCARB1, SCN10A, SCRIB, SDC4, SEMA3E, SEMA3G, SERPINB9, SERPINE1, SERPINF1, SGK1, SGK3, SH3RF2, SHISA9, SIRT1, SIRT3, SIRT4, SKAP1, SKIL, SKP2, SLAMF8, SLC16A2, SLC17A7, SLC1A7, SLC25A22, SLC25A4, SLC25A5, SLC2A8, SLC39A5, SLC39A6, SLC8A1, SLC8A3, SMAD3, SMURF2, SNRPG, SOX4, SPART, SPDL1, SPDYA, SPN, SPTBN5, SRC, SREBF1, SRF, SRSF2, ST18, STAT5B, STC2, STN1, STRA8, STT3B, STX2, SYNPO2L, SYP, SYT2, TACSTD2, TBK1, TBX3, TBXA2R, TGFB1, TGFB2, THBS1, THEMIS, TLR8, TM7SF3, TMEM101, TMPRSS6, TMTC1, TNC, TNF, TNFRSF14, TNFRSF4, TOP2B, TP53, TP53BP2, TP63, TRAK2, TRIB3, TRIM14, TRIM21, TRPM5, TRPV6, TSC1, TSC2, TSPY1, TSSK2, TUBB2B, TUT1, TWSG1, TYW1, UBASH3B, UBE2N, UBQLN1, UBR2, UBR5, UCN, UFSP2, UPF1, VANGL1, VASP, VEGFA, VEGFC, VEGFD, VIP, VPS11, VPS37B, VTN, WAPL, WAS, WFDC3, WNK1, WNT10B, WNT16, WRAP73, XBP1, XRCC4, XRCC6, YY1, ZEB1, ZFP36L2, ZFYVE19, ZNF207, ZP4, ZSWIM2
Column: bt-30-1-98-supple2.xlsx-GO_BP-Unnamed_228

Genes (589): A2M, ABCC1, ABO, ACOD1, ACOX3, ACOXL, ADAMTS14, ADRA1B, ADRA2C, ADRB2, AGER, AGO2, AGTR2, AHSG, AIPL1, AJUBA, AKR1C1, AKR1C3, ALAS2, ALDH1A1, ALKAL2, ALPK1, ANGEL2, ANGPT1, ANGPT2, ANK2, ANO6, ANXA5, AP2A1, APBA2, APIP, APOB, APOC3, ARF6, ARHGAP35, ASF1A, ASIC2, ATF5, ATP11C, ATP13A2, ATP23, ATRX, AURKA, AVPR1A, AVPR1B, AZU1, B3GNT5, BAIAP3, BAX, BCL2, BCL3, BCL6, BID, BIN1, BMP4, BMP6, BRCA1, BRK1, BRSK2, BST1, C2CD2L, CACNB2, CACNB3, CALY, CAMP, CAPRIN1, CARD11, CAT, CAV1, CCL24, CCN2, CCNE1, CCNK, CCSAP, CD34, CD86, CDK13, CER1, CFD, CHMP4B, CLCF1, CLEC12B, CLEC9A, CMPK1, CNIH2, COBL, CORO1C, CP, CRYBA1, CSH1, CSN1S1, CTDSPL2, CTNNB1, CTSH, CTSS, CTSV, CUX2, CXCL9, CXCR2, CYBB, CYC1, CYCS, CYP1A1, CYP1B1, DAB2IP, DACT1, DCDC1, DCLRE1B, DCSTAMP, DDB1, DDIT3, DEFB108B, DES, DGAT2, DGKH, DISP3, DKC1, DLL1, DMAP1, DNAJB12, DNAJC19, DNASE1L3, DNMT1, DOLK, DPEP1, DPYSL2, DRD3, DTX3L, DUSP22, DYNC2H1, EBF1, EDEM1, EGFR, EGLN1, EID2, EIF4B, ELANE, ELOVL5, EMX1, ENOPH1, EPB41L3, EPB41L4B, EPB42, EPGN, EPHA1, EPHA2, EPHA4, EPHB3, EPRS1, EPS15, EPS8, ERCC4, ERP44, ESRRA, EXOSC9, EZH2, EZR, FADS1, FAF2, FANCC, FARP2, FBXO2, FBXO31, FGB, FGF10, FGFR1, FGFR4, FKBP1A, FKBP8, FLT1, FLT3, FMC1, FMR1, FOS, FOXC2, FOXRED2, FXYD5, FYN, FZD1, FZD3, GATA6, GBA1, GDF9, GDNF, GDPD2, GFI1, GGT1, GHRH, GJA1, GLI3, GLRA3, GML, GNPTG, GOLT1A, GOT1, GPAT2, GPATCH3, GPD1, GPD1L, GPER1, GPR18, GPSM1, GPX4, GRB2, GREB1L, GRHL2, GRINA, GRK1, GRXCR1, GSK3B, GSTP1, GTF3C5, H2BC1, H2BC9, H3C15, HAND1, HAND2, HDAC1, HDAC2, HERPUD1, HES1, HES5, HFE, HGF, HIPK2, HLA-DRB1, HLA-F, HMGA2, HMGB2, HNF1B, HNF4A, HNRNPA2B1, HNRNPLL, HOXA3, HOXD13, HRH1, HRK, HTN3, HTT, HYAL1, ID1, IFNE, IFT56, IGBP1, IGF2R, IGFBP5, IK, IKBKG, IL10, IL13, IL17RB, IL1RN, IL20RB, IL23A, IL6, IMP3, INCA1, INPP5D, INPP5J, INSR, IRS1, IST1, ITGB1, ITPA, ITPR3, IWS1, JAGN1, JAKMIP1, JUP, KAT6A, KCNA5, KCNB1, KCNE1, KCNG2, KCNJ3, KCNJ9, KCNMB3, KCNMB4, KCNN4, KCNQ4, KCTD7, KDM3A, KEL, KIF13A, KLF4, KLHL22, KLHL3, KLKB1, KLRK1, KRT18, LACRT, LATS1, LBR, LDHA, LGALS3, LIMK1, LINGO2, LITAF, LMOD3, LNPK, LSR, LTF, LY6G6D, LY9, LZTS3, MAP1A, MAP1B, MAP1LC3A, MAP1LC3C, MAP2K1, MAP2K2, MAP2K4, MAP3K1, MAP3K21, MAP3K5, MAPK14, MAPKAPK2, MATN1, MBTPS1, MC4R, MDM2, MEGF10, MEN1, MFAP2, MICB, MMD, MMD2, MMP26, MMUT, MNS1, MRPL1, MRPL41, MRPS7, MSH2, MT-CO1, MT-ND2, MTF2, MTHFD1, MTMR4, MX1, MYO5A, NAA40, NANOS2, NCF4, NCK1, NCOR1, NCS1, NEDD4L, NEK5, NFKB1, NGF, NIBAN2, NMNAT1, NOP53, NOTCH1, NOTCH2, NOVA1, NPAS2, NPC1, NPHP4, NPM1, NPPA, NPY5R, NR4A3, NRG1, NRP1, NT5E, NTRK3, NTSR1, OBP2B, OR2W1, OR6V1, PATZ1, PAX6, PAXIP1, PBK, PCOLCE2, PDE12, PDK2, PDLIM3, PDPK1, PEBP1, PFKFB2, PHB1, PHEX, PIEZO2, PIK3C3, PIK3R2, PIK3R6, PIN1, PIP4K2C, PITX1, PLA2G1B, PLD6, PLEKHA1, PLK1, PLPPR5, POFUT3, POLE3, POLR2A, POLR2C, POPDC2, PPFIA4, PPHLN1, PPP1R15A, PPP2CB, PPP6C, PPT1, PRDM1, PRDX5, PRKCE, PRKCQ, PRKN, PRNP, PROX1, PSMB10, PSMB4, PSMC6, PSMD12, PSMD7, PSMD9, PTGER1, PTK2, PTK2B, PTN, PTPN11, PTPN23, PTPN3, PTPRC, PTPRG, PTPRO, PUM2, PYCARD, RAB11FIP3, RAD51C, RAG1, RANGRF, RAP1GAP, RAPGEF2, RBL1, RBM15B, RBPMS2, RFX4, RGS2, RGS9, RHOC, RHOQ, RIPK2, RMI1, ROR2, RPL26, RPS15A, RPS27A, RSPH4A, RSPO4, RTN4R, S100A7, SASH3, SCIN, SDE2, SDF2, SEMA3D, SEMA4G, SEPHS2, SERPINB5, SETDB1, SFMBT1, SFRP1, SGPL1, SH3RF2, SHANK2, SHPRH, SIAH2, SIK2, SKA2, SKP1, SLC12A9, SLC18A2, SLC1A1, SLC22A1, SLC25A33, SLC25A6, SLC35F6, SLC39A11, SLC3A1, SLC8A2, SLIT2, SMAD4, SMOC2, SMPD3, SMYD3, SNAP25, SOCS1, SOCS5, SOCS7, SORL1, SPACA4, SPESP1, SPIRE2, SPO11, SPTA1, SPTLC2, SPX, SQSTM1, SRF, SRPK1, SRSF3, ST8SIA5, STAB1, STAT5A, STAU1, STC1, STK26, STMN1, STRADB, SUFU, SULF1, SULF2, SUMO1, SYT1, TAB2, TAOK2, TAS2R60, TBC1D10C, TBC1D24, TBX20, TBX21, TERT, TFAP2B, TGFBI, TGFBR2, THBS3, THOC1, THPO, THSD7A, TICAM1, TICAM2, TIPE3, TK1, TMBIM6, TNRC6A, TOMM20, TOP1, TOP3A, TP63, TP73, TPH1, TREM2, TRIM15, TRIM32, TRIM35, TRPM1, TSC2, TSHR, TSKU, TSPAN13, TSPY3, TUBB2B, TWSG1, UBE2B, UBE2V1, UCMA, UCP2, UFL1, UGP2, ULK2, UMOD, UNC5D, USP7, VEGFA, VIL1, VPS28, WDPCP, WIPF1, WNT11, WNT4, WNT9A, WWC1, XCL1, XCL2, XK, XKR8, XRCC5, XRCC6, ZBTB7A, ZC3H12A, ZC3H8, ZEB2, ZMYND15
Column: bt-30-1-98-supple2.xlsx-GO_BP-Unnamed_229

Paper: PMC8724844 (part 77 of 138)
